Paper: PMC7986389
Source: Rummagene, which extracts columns of genes from supplementary tables. Genes are given as human symbols even where the study used another organism, and not in the table's order.

Column: 12859_2021_4062_MOESM1_ESM.txt--node1_name; 12859_2021_4062_MOESM1_ESM.txt--node2_name
Caption: Additional file 1. .The data of the edges of the compressed network; the ignore operation was used. This file was used for the traditional MFVS computation
Genes (654): ACTA2, TRMT2A, PRKCA, MCF2, PRKCZ, FBN3, BIN1, EEF1G, AFAP1, UTP14A, MYO5A, TUBA4A, CTNND1, GRIN2A, MAP2K4, LSM5, PIK3R3, NDEL1, PAK5, CAPN3, DYNLL1, SLC25A6, STX12, STXBP1, BCR, UBA52, S100A8, RGS3, CSK, GADD45G, SPTAN1, RPA2, EFNB1, PECAM1, FGB, PRKCI, GABRR2, CTNNB1, DYNC1I1, CALCOCO2, EIF4EBP1, DNM1, CDH2, IGSF21, TRIM37, FKBP4, SULT1E1, CLEC3B, RRAS, CASP1, PPP1R1B, DNAJA3, KTN1, MTOR, MAP2K6, ACTN4, BCL2, ATR, NRBP1, ACP1, RPL13, POLA2, NME2, PNMA1, ATP1B1, TUBA3C, AXIN1, TANK, XRCC4, TAB1, MPP1, ZBTB16, HCLS1, SKAP2, PSAP, CDC25C, PARP1, DNAJA1, NME1, YJU2B, ACTN1, ABLIM1, BRCA1, MAPK8, IKBKB, UBE2D2, ACTA1, CRCT1, LRRC7, NOTCH1, AP2M1, SNAP25, AKAP1, NPHS1, SOS2, TRIP6, GSK3B, ERG28, LAT2, GAPDH, PLD2, RIMS2, AURKA, PHYHIP, DMPK, DYNLL2, AMPH, LYN, PFN1, RBM48, RABGEF1, BCL2L11, BAG1, STX5, MAPT, SYT1, SLC9A1, YWHAH, CHUK, FYN, ITCH, PNKP, CSNK1A1, KCNK9, GORASP2, NID1, CTNND2, HTT, SDF4, SON, PRMT1, GEMIN7, PAK2, MAPK8IP2, STX11, KIF5B, APBB1, PSEN2, RBFOX1, MARK4, PRPF6, MAP3K14, CASP7, MAP4K1, CFL1, GSTM4, MCM3, EIF3C, PRKG1, PRPF40A, CLSTN1, HMOX2, FXR2, RHOA, PPHLN1, CTDP1, MARK2, PLEC, XRCC6, DVL1, CDC25B, PAFAH1B3, HGS, CRIPT, EEF1D, KCNK3, BBS10, CPNE6, PLK1, SMN1, PRKCG, SLC35F6, PTPRF, CSAD, ABL1, TUBB, FAF1, ATM, UBR1, NUDT21, FHL2, PIK3R2, SRRT, CDK6, PRKCB, SHBG, NAPA, PTEN, PPP2R1A, TENT5C, TIAM1, TSC2, RPS2, COPS6, GMFB, EPN1, CSNK2A1, MYOZ2, NPM1, ELP1, HSPE1, ARRB1, S100A4, PFN2, KHDRBS3, PKP4, PRKCE, CASP9, POLA1, HNRNPD, RALGDS, CD5, PELP1, PKM, ADAM15, SNAP23, DCTN1, TIAM2, PLG, MCM10, SNX9, STK11, CCDC106, CBLB, VAMP2, PRKAR1A, COPS4, FLII, CUL5, SYN1, ZNF467, ZNF579, RNF19A, MAN2A2, BRAF, SEMA5B, MAPK15, SRSF1, PPP2R2A, CDK5R2, ATP5F1B, WIPF1, SNRNP70, EPB41L3, GRIN1, PRKD3, BCAR1, PPP1CA, MEST, ILK, PRKACA, ATXN1L, UBB, FSCN1, HSPH1, ACTR1B, PRKD2, U2AF2, PLAT, FXR1, CASP6, NOL3, MRPL20, TXN, RIPK1, PSME1, CSTF2, VTA1, CDK16, DAZAP2, PAFAH1B1, UBQLN1, GNB2, CDK5, BLNK, YWHAE, SNRPD2, ARHGEF6, TTR, STAT1, HNRNPK, FER, GFAP, TK1, GKAP1, GRAP, CD99, PTPN13, LIMK2, NMT2, NCK2, LCP1, PRKN, VPS11, UBQLN4, ARPC3, PTGES3, UNC119, HSPBP1, LIN7B, PRKD1, TAOK2, CRMP1, ARFGAP1, CDC42, DUSP23, TNFAIP3, CATSPER1, PKD1, CASP8, TUBA1B, CCDC33, KHDRBS1, NIF3L1, EIF2AK2, NBR1, ACTN2, SPRED1, YWHAB, RABAC1, KARS1, EPS8, CLTB, SNX5, LNX1, MBIP, BARD1, HSP90AA1, VAV1, MAP3K3, RAN, DPPA2, KRTAP4-12, DLGAP4, ROCK1, DDX5, PPP2CA, ARHGEF7, MCM7, SH3GL3, ATXN3, GDF9, BID, XRCC5, VASP, OSGEP, PAK1, VIM, PFDN1, MPHOSPH6, DYNLT1, ABCA1, HIPK3, C8orf33, MAPKAPK2, ARHGEF2, RRAD, BLK, TOE1, AP1G1, DOCK7, GIT2, PIP4K2C, GDI1, PIK3CG, TGFB1I1, EPS15, GRIK2, HSPA1B, VCL, MAP3K4, GIT1, ZYX, MAP2, MAP2K7, EIF3F, KIAA0408, SOCS6, TSC22D4, MAPK1, MAPK10, CDK4, GRIN2D, DGKZ, RPS28, SIRAL1, GNMT, PXN, LRIF1, CSNK2A2, HABP4, PARD3, ELOA2, ATN1, GORASP1, ANXA2, DPYSL2, CHMP2B, RNF11, CCT3, PSMA3, GBP2, FADD, SEPHS1, RIBC2, DNM2, DUSP1, HSPA8, LMNA, DNMBP, MRPL44, EVL, RHOG, AIMP2, WAS, PHACTR3, SH3GL1, GRIK5, MDM2, HIP1, DPPA4, EIF2B5, YWHAQ, STAT5B, ANKRD24, AP2B1, HEXD, TSC1, PTN, HSP90AB1, MAP1B, APTX, PPP1R8, PEA15, CHGB, SH3GLB1, ZBED1, AP1B1, BTRC, TSG101, TUBB2B, CEP126, TMSB4X, PARD6A, RASGRF1, ATP2B1, FAM107A, NR3C1, CAMK2A, SPTBN1, CDK5R1, MS4A1, TNIP2, CHAT, PRKCQ, MCL1, RAP2A, A1BG, TANC1, DVL2, PKN2, SPRY2, APLP1, CRELD1, ANXA7, NEK2, UBC, GADD45A, PLA2G4A, CRYAB, BAD, PLCD1, HRAS, RACK1, NTAQ1, GSK3A, SUMO4, SFN, DARS1, PLK4, SYTL4, ALAS1, CHEK1, GABRR1, CEP70, COPS3, HNRNPA2B1, STX1A, ZCCHC10, AKT1, C1QBP, TOP2A, RAP1GAP, PDLIM7, PTPN4, STAT3, NADK, TBK1, S100A10, CTLA4, PAICS, RYR1, CAD, STX3, CARD11, RAB4A, RRAS2, SORBS2, SYNGAP1, PRKAR2A, MAGI2, COXFA4L2, PCDHA4, MAP3K2, RAI1, C4orf17, PRKDC, RASSF1, RAD51, RASSF5, LCP2, HIP1R, ITSN1, NDUFB9, PSME3, EIF2S2, LGALS3, PHAX, RPS6KA5, PPP2R5A, CTTN, JUP, AKAP8L, WWP1, PPFIA1, GABARAP, STX4, IRS1, HCK, PAK3, SUMO2, ARHGAP32, KCNK15, ASAP2, PLSCR1, SRI, SERPINB9, PSMA1, RAP1B, CTNNA1, ITK, EEF1A1, WDR33, MARK3, SH3KBP1, GRIN2B, PIN1, SNCA, CIB1, IMMT, MCF2L, RAP1GDS1, STAU1, GAB2, CLTC, ARAF, TMED2, CCT7, MAGEA11, NF2, LAMA4, NUDT3, TPI1, ERBIN, GSN, TGM2, PLCG2, CDKN1B, PABPC1, TPM3, TRPV4, STMN1, STAT5A, CD2AP, RPS6KA3, SERPINA4, MAP2K1, CPSF6, PDCD5, MAPK14, NEDD9, WASL, FCGR2A, KRT18, GNB5, PTBP1, KPNB1, SOS1, FBXW7, EEF2K, TERT, DAB2, EXOC7, MBP, TNK2, ACTB, SEMG1, WBP11, KANSL1, LUC7L2, MGMT, YTHDC1, WASF1, RCC1, NAT9, SH3GL2, PPP1CC, PIK3CB, SQSTM1, NR4A1, PFDN4, PRKRA, PRKCD, FEZ1, ENOX1, EMD, CHD3, COX17, TH, CDK14, NUDT18, RPL8, TGFBR1, HSPB1, VDAC1, SF3B1, ENKD1, NFKBIA, RAP1A, DCX, CFLAR, BAG6, MAP3K8, TUBG1, EFEMP2, STAT2, TUBB2A, BCL2L1, MAPK6, HSPA1A, ZNF638, GAK, RAF1, TRDMT1

Column: 12859_2021_4062_MOESM3_ESM.txt--node1_name; 12859_2021_4062_MOESM3_ESM.txt--node2_name
Caption: Additional file 3. The data of the edges of the compressed network; the ignore_w procedure was used. This file was used for WMFVS computation
Genes (2448): ERCC6, SELENBP1, CDT1, RASSF5, RAB27A, PRXL2B, EEA1, ARID3A, KIF1B, ACTA2, EZR, MKNK2, SUMO3, TAF10, TRIM23, ARHGAP21, REL, ZMYND8, KIF13A, HAND2, UBA1, CNKSR1, SNCAIP, NCOA3, BCL2, INA, CDK12, PLGRKT, STAT1, PTN, RIPK2, RANBP2, ADAM15, PELP1, PDLIM4, BCL3, PPP2R5D, IRAK1, RCHY1, FRS2, PHC1, TEC, HEYL, DUSP10, PRKG1, STXBP2, UROD, SRSF10, DCN, E4F1, CORT, UNC119, UCP2, UTP14A, DTNB, MECP2, XRCC5, TIAM2, SALL1, WAS, CDC7, CRKL, SPEN, DLG1, PKD2, CENPT, CAD, CCND1, MDFIC, LSM5, PABPC4, CHRNA4, GRIN2A, RPS10, RAPGEF2, IKBKG, DFFA, ASAP1, TCL1A, PSME3, ABCF3, KAT6B, KLF11, RAB33B, NUP210, CLK1, DRAP1, SUMO1, COP1, STX5, TUBGCP3, ILK, GOLGA5, E2F3, NOC4L, DLG3, ZNF467, RAF1, USP11, TLE4, GRAP2, FXYD3, DES, TUBG1, PAX2, PAK2, TRIM37, TIFA, EIF3L, EIF2S1, PRKD1, KBTBD7, GSTO1, ANXA13, GAS7, BCL2L1, TPM1, C1orf216, PAICS, PIAS1, CALM2, RPS6KA4, RPS14, DPPA2, XPA, DNAJA1, MYO18B, CDK5RAP2, SMAD6, LASP1, CDKN2B, KPNA3, GAPDH, RPS15A, MDFI, JUN, ZHX3, SPTB, NEDD4L, MAST2, NECAB2, TGFB1I1, PRKCA, RAB25, CKB, UCHL1, RBBP8, SCNN1A, CSNK1A1, BCAR1, MKI67, BMPER, EDF1, PRR13, KCNA4, SDK1, POLR2J, DENND2B, NR0B2, RHPN1, PTPN7, ANAPC5, DYRK1B, GPN1, TOPORS, CENPE, FRZB, NOVA1, GMNN, HSPA1B, MIF, FBN2, REPS1, SPDL1, SCMH1, SERPINB2, TSC22D4, COPS6, GEMIN5, NR1H3, RHOXF2, ARPC3, HNRNPA2B1, PTPN13, YAF2, EIF3E, AURKB, NR1I2, RGL2, EPS8L1, SPRY1, TAB2, BAHD1, H3-4, EYA1, NACA, SOS2, ATF1, PPP2R3A, SYNGAP1, CHMP4B, PNRC1, BOC, DDX17, REPS2, DIAPH1, NUP214, PI4KA, RPL6, BTBD2, NDC80, HADHB, ELF5, SEMA5B, NOTCH1, RPGR, AKAP13, LAX1, STX11, CTTN, CLSPN, DDX20, YWHAB, NOL4, TUBA3C, ARL15, MEF2D, SETD7, PSMD11, INS, MAPK14, RNPS1, PDHB, HDLBP, MAPKAPK2, PTPN23, TCF3, STX12, EIF4B, GRIN1, SKIL, RRBP1, SIRT1, ATF7IP, FHL5, GFAP, ATP5IF1, TCF4, RNF19A, FOS, FKBP4, PPP3CB, PTEN, H2AX, BAG4, GREM2, RADIL, SP3, PCM1, LDOC1, MAPK6, KCNB1, ADAMTSL4, HBA1, HLF, ING5, RUVBL1, GAK, GRIPAP1, CIITA, CEP72, HSP90AB1, PACSIN3, TAOK2, RBP1, EFNB1, KCNH2, WBP11, RORA, CBX4, HNF4G, NME2, YWHAQ, TRAF4, TSC2, PDCD5, FBXO34, MDC1, CASP6, CHGA, SYP, CDC42EP1, THAP8, AFG3L2, MNAT1, PIK3R3, PIK3CG, CD2, ALDOA, GMEB1, NKIRAS2, CBX8, HDAC2, SUMO2, IRF4, VDAC1, RABGEF1, STRBP, TUBA1A, ATXN3, WT1, RASIP1, GORASP2, GYS1, PAFAH1B2, HSPE1, EXOC8, BSPRY, HSPA8, HSPA4, RPS2, FCGR2A, DOCK8, SF3A1, CCNB1IP1, EYA2, TNIP2, MCM10, PPP1R14A, BACE1, PSEN1, ZBTB32, TSHR, SERPINA4, CALCOCO2, SLC35A2, ARAF, PRRX1, SRRT, SRC, PKN2, HOXB6, CCDC106, PFDN4, PRMT2, SH2D2A, HNRNPC, MRPL4, HR, CASP10, PHGDH, KIF11, KRTAP4-12, PLPP2, HOXA11, YY1AP1, MATK, ELAVL1, HSPA9, BRAF, AKAP9, ASF1A, SNAP91, TLK2, HDAC6, KXD1, CEP76, RAC1, CSNK2B, TP63, SEPHS1, PPIA, XPOT, ERBIN, SIN3A, ANKRD11, PDLIM5, GRIK2, CSNK2A2, GPS2, ZNF417, WDR91, ZNF580, UQCRQ, HOXC8, MAPK15, CCAR1, RASGRP2, CAMK2D, AGRN, VHL, FBXW11, NME3, SH2D3C, MYBBP1A, CENPF, EGF, CDC25B, FES, DPYSL2, CGN, ARHGAP26, FGB, RASSF1, ELK3, ZNF24, HAX1, FIBP, CACNB4, HNRNPL, TLE5, FYN, TFE3, NEU4, CEBPD, MTA2, RBFOX1, KDM1A, MED1, HOXD10, NAP1L5, HTT, ZNF746, CNOT7, GTF2B, EIF5A, FHL3, UBE2D3, RUVBL2, ARF1, MAF, SIMC1, XPO1, GET3, PHC2, HNRNPK, PAWR, CEP126, COPS3, CARM1, CRK, TAL1, HDAC10, TCF12, HNRNPD, RAC3, NR3C1, CSRP3, DARS1, UBE2N, SLC18A2, ARFGAP1, BIRC2, NOL3, ERC1, CDKN2C, SNTA1, TNNI3, EXOSC8, HCLS1, ALAS1, KPNA1, ATP5F1C, RABAC1, QPRT, RUNDC3A, TDG, DLG2, TP53BP2, RHOD, VAMP8, LEMD3, SET, DCP2, LIN7B, BAG6, GORASP1, NELFCD, ID3, EPS8, RALGDS, FLAD1, TTK, CATSPER1, DSN1, SRSF3, GRIP2, SNRPF, GABRR1, CYTH1, PCYT2, ARHGAP8, LAPTM5, GATA1, CYCS, ZMYND11, JMJD1C, NCOA2, SYN1, WDCP, MS4A1, TUBB, MYOZ3, CENPC, MTG2, GSTM4, HOMER3, LAT, EPHB2, TCAP, DNAJA3, EIF4EBP1, FTH1, CABLES1, MAPK8, ETS2, HSPG2, CBLB, MLLT6, UBQLN1, PNN, NIN, CRYM, RNF111, CHD3, SYNJ1, KPNA2, MCRS1, LPXN, KHDRBS3, PBX2, SH3BP1, NR4A3, TIAM1, MYOZ2, NFKB1, CDC42, MCAM, ELP1, TFAP2A, VASP, USF1, ETS1, RAD23A, SLPI, PGAM5, BCL10, NUDT5, LYST, HNRNPF, RASGRF1, TBXA2R, FANCA, SMARCE1, BLOC1S6, UPF2, ADAM12, ARHGDIA, KIF5B, PPP1R1B, PDE4D, DMAP1, APPL2, PTHLH, WHR1, PICK1, PCBP1, FUBP1, PEBP1, POU1F1, GPNMB, CPNE1, MRTFB, EIF2B5, MAD2L1BP, RAI1, PCGF2, FHL2, CSNK1E, NCK2, NDUFA13, DAZAP2, FHOD1, RNF183, ANTKMT, CBFB, LMO2, TTR, PIK3CB, CPNE2, ARID4A, RRAS2, RARA, ICE1, CTNND2, USF2, PABPN1, NEK2, PPFIA1, GRAP, DOK2, HABP4, USP7, TBPL1, KLHL3, IL16, PELI2, NKX2-1, CCNA1, WWP1, HDAC11, PITPNM2, RERE, SH3KBP1, MSH2, TSNAX, RPS3A, BCL2A1, CYTH3, TCF25, PMF1, CBLC, BTRC, SMG1, ARFIP2, FSHR, CREM, TANK, MPPED2, PDPK1, SMYD1, PAFAH1B1, MAP2K1, ANXA7, ANTXR2, SLC9A1, RARG, GIT2, PSEN2, CCND2, YBX1, HES1, RXRB, NADK, MAPK13, H2AC20, OCLN, ELAC2, CXXC5, RNF126, PDLIM7, PCBD1, GRIN2D, FGFR1, F13A1, GNA13, LMNA, SKAP1, AKTIP, DLST, GADD45A, PUM1, NCOR2, DUSP6, PLAT, ZNF408, MPRIP, PRP4K, CCND3, UGP2, HHEX, PSMC3, GTF2E2, KHSRP, MAPK1, DUSP12, NCOA6, AFF1, MUC1, MITF, SPINT1, PRKAR1A, SKI, NDUFA6, ZFP36, MCC, CPAP, CSTPP1, OTX2, KIF15, CASP8, TADA3, NUP85, RAP1B, S100A4, RPL11, FLOT1, AGT, DAAM1, AMPH, NF2, RAPGEF5, ARL5A, GAD1, MED6, DKK3, MEF2C, PEA15, PML, PFN2, LIMK2, DCTPP1, DAPK1, POLR2H, TUBA1B, RFC5, RAD54B, NR1D2, KPNB1, BRD8, CTNNB1, WWOX, LTBP1, AP2M1, PRDX4, H3C14, RFX4, LATS1, TPI1, EPRS1, DLGAP5, MSX2, QTRT1, NR2F2, DGKZ, MBD2, CLTB, STRN4, KHDRBS1, RHOH, TAF9, SPTAN1, PKIA, EEF1A1, STAP1, GTF2H1, GAB1, TNFRSF14, LAG3, TRAM2, GJA3, PRKD2, CDK5R1, UNC13D, SUFU, APP, RIBC2, CCDC136, DYNLL1, MMP7, DUSP16, BEGAIN, AIP, MCM4, POLR2D, TSC1, RBM48, POLR2E, TERF1, PARP1, PPHLN1, CAMK2B, MYL6, DEF6, TINAGL1, RCVRN, ATF4, VPS11, HRAS, GTF2A1, HERPUD1, ABL1, FASLG, CDC6, HOXD9, CDC34, STK36, IKZF3, KLC2, HIP1R, TAF1D, SRSF5, SEMG1, ROCK1, ACP1, CBX3, CLIC5, SMAD1, UBA52, UFD1, FLI1, HTATSF1, STX3, CSNK2A1, ADAMTS10, CCT3, PPP2R2A, MED31, MAPK9, TAF15, KCNK15, PSMC3IP, SHBG, DACH1, EIF2S2, IFFO1, CGA, MED14, CEBPZ, TMEM108, PRUNE2, SKP1, CDKN1B, GEM, SNF8, PLEKHB2, PRKRA, GTF2F2, NKX2-5, CDK2AP2, RYR1, KCNJ2, WDR33, PRDX6, RBM10, PROX1, ANXA2, COL5A1, RPS6KA6, VCL, TTF1, XIAP, PRKAR2B, CAMK1, PHYHIP, EIF1, UBB, MARK2, ELF3, ZMYM2, TACC3, ATR, ETHE1, RAB4A, XRN1, REM1, SH2B3, AFAP1, ATP2B4, CEBPG, NBN, RABEPK, TGFBR1, CNKSR2, NR1H4, RASD2, PPP2R1A, FMR1, PKM, EPB41L3, SIN3B, HNRNPAB, TLN1, KARS1, MED24, MEF2A, CEP55, RSU1, SPG21, ABI2, CCL18, TMPO, RAB8A, SRI, ZSCAN4, AP1G2, RAI2, KRT18, CABP1, CHMP4C, CEBPB, NCOR1, ISL1, BCOR, HMGN1, ATG12, NRIP2, ZEB1, MDM2, ACTN1, ACTA1, HSPBP1, HMGB1, DPPA4, TGIF1, PRPF40A, PPIB, PPP3CA, CD79B, STX1A, MCM7, BIRC5, UBE2K, PHACTR3, CDC27, NR2F1, CUTC, SOCS1, FLII, HECW2, PPP1R15A, EFTUD2, PIM2, NCKIPSD, RPP14, CATSPERT, LZTS2, PPP2R5C, GIT1, RPL36AL, RXRG, HSPB1, PKN1, ZXDC, CYFIP1, HNRNPM, TUBG2, GDI1, CRMP1, SNRPE, FEN1, RPA2, IKBKE, ERCC2, GNL3, ESRRG, POU5F1, CA12, AP2A2, HNF1A, DNM2, TCF20, RPL8, PHB2, SMARCC2, DVL1, ZRANB2, NPM1, STMN1, NEFL, MPP1, RPS6KA3, CYFIP2, ZBED1, ELOC, UBE2D2, CPNE6, E2F2, THAP1, PRKAR2A, TRMT2A, TXNDC9, DEPP1, ZNF205, TWIST1, TOP2A, MAP2K6, KAT6A, CTSE, CDCP1, MAPKAPK3, MINK1, C4orf17, CRYAB, EXOSC2, PARD6G, MBIP, NOS2, MAP2, CCDC90B, RHOA, TRIB3, SPEF1, RCAN1, SACK1D, PRKD3, ZNF227, HSPA1A, ELOA2, ABCC9, STON2, GRB7, ELK1, SYTL4, IRF8, CDK14, UBE2A, SIRAL1, SOX6, CDK4, GRIN3A, BAG1, POLE2, TLE1, EIF2AK2, PTPN21, FBLN5, CORO2B, RRAS, MYOD1, KPNA5, CAPNS1, GOLM1, CD5, LMX1A, COL17A1, LIME1, XPC, TAF11, NKIRAS1, EMD, PCNT, MYBL2, FRMD6, KIF1C, TCEA2, SERF2, NEK1, AHR, RAC2, ULK1, TXNIP, BMP2, PFKFB2, GRB14, SMAD2, AIFM1, HDAC8, UBQLN2, MAP2K4, PIN4, UBC, CDK7, DNASE1, NR2C1, SH2B2, RNF7, TRAF3IP2, ARL4D, YJU2B, CDH3, SIRT6, TK1, STAMBP, RAP1GDS1, ERF, UBE2V2, NEK6, CHD9, SND1, POLA1, NEUROD1, POLR2A, GBP2, COL1A1, DTNBP1, TNPO1, KRT19, PRMT1, IDH3B, TH, CBX2, PLEKHM1, TRERF1, GRN, KRT14, SQSTM1, MBP, PLSCR1, SF1, H1-5, NSF, SHMT1, CLTA, SHC1, CCDC185, LIN7A, DUSP23, CTNNAL1, NPHS1, GNA12, AGR2, ARHGEF1, MCF2, TACC2, CRCT1, UBR1, SMARCA2, PLP2, ATF5, NFKBIB, RFX3, FADD, IQGAP1, ERRFI1, AXIN1, CD44, XPO5, TPM4, ZBTB44, CDC20, NR2C2, CAVIN2, MAP3K7, TP73, SCN5A, WBP1, FBLN1, PLEKHA4, DOCK7, APTX, SLC8A3, SYT1, MARK1, SSTR1, GEMIN4, PIP4K2B, HIPK2, RBM42, ASAP2, DKC1, KMT2A, CBFA2T3, SUMO4, SIRT2, CHPF, TENT5A, HOXA5, RASA3, STX8, SACS, RBM23, PDE3B, ELOB, DDX39A, GABARAP, PRKCI, RPS6KA1, KCNK9, OSGEP, HDAC9, NES, ZYX, TOPBP1, KAT2A, RPL5, ERCC3, H4C1, THBS1, KIF5A, CBS, PAAF1, MAST1, PGK1, CCDC33, SF3B3, MAD1L1, GATA2, MYO9A, RYBP, PDX1, PLEC, HDAC7, DIS3, ATF2, CHGB, ATN1, CRYAA, TRAF6, BCR, GTF3C1, ERN1, JUND, SYT3, CBX5, RARB, FAM219A, STAMBPL1, EPS15, POLD1, ARHGEF2, DUSP9, GSN, MPPED1, POLE, MAP2K3, AQP1, EXOSC3, SETD2, SH3GL1, CLTC, NKAP, MEX3B, SHKBP1, SERBP1, BRCA2, CIRBP, RAD51, HSD17B10, DNMBP, N4BP3, RNF11, APC, ANXA1, FBP1, DISC1, RRAD, HNRNPA0, ARHGAP5, CSE1L, PSMD1, HECW1, FAM131C, KLK3, ACVR1, PARVA, CAMK2G, S100A7, TBCB, SH3RF1, DAXX, MGA, MKNK1, IRS4, CCSER2, FOXO4, TRADD, AP1B1, RAP1A, FXR2, DSC3, UBE3A, KRT15, GCC1, ZHX2, FOXO3, RACK1, DVL2, ZBTB17, MCM2, PSG9, CUL1, SPRY2, NR3C2, TMSB4X, MAGEA11, RHEBL1, MRPL20, MYOZ1, KLF5, TRPC4AP, CALD1, PKP4, ITCH, CSTF2, PNKP, XRCC1, IL6, LAMTOR3, KIF22, UBTF, ARHGEF28, NAPA, EFEMP2, CDH2, KLK2, ATM, HOXA9, PLK1, BMI1, SSTR5, MCL1, TFPT, KIF13B, MSX1, GJA1, STRAP, LIPE, ARHGEF6, SREBF1, ZHX1, KLHL5, SMN2, PSG4, PPARGC1B, APEX2, SIX3, RGN, HIPK1, DIABLO, RPL10, TNNI3K, SLC8A1, LENG8, CDC25C, AATF, KIF3A, CRIPT, MAPK3, TOP1, TRAK1, GDF9, SIAH2, METAP2, TPT1, MAP4K1, PITPNM1, CDCA3, WEE1, BAG3, PTPRR, RAB35, AURKA, DYNLT1, RHOG, INSR, KLF1, U2AF1, SAFB, ERCC8, SF3B4, ADAM19, MCM5, FKBP1A, EVL, NFATC1, SIX5, MRPS12, ADD1, CKS2, SNRPC, DNMT3A, CALR, COXFA4L2, COPS5, MARK4, NEFH, CIB1, SNAP25, OSTF1, FKBP3, SRSF4, CDK6, TUBA8, SF3B1, RAPGEF1, BARD1, MID1IP1, CTNND1, RPS6KB1, DSTN, NRF1, ELOF1, YWHAH, INCENP, NCF2, MAP3K3, DLG4, VBP1, NCOA1, NDUFB9, RAB13, KIAA1217, CDC37, RAB8B, TNFAIP3, ACTB, EXOSC5, SP100, TRPC3, PLCG2, TDP2, RUSC2, PSMD2, TRPC1, BGN, IRF2, LYN, PLEKHJ1, HCK, PIAS2, ATRX, AKR1C3, SNX5, CPNE4, FBXW7, NBR1, PPP1CA, UBE2L3, PSMA3, MAP3K4, CSK, SRSF2, GKAP1, ACTL6B, PRKACA, TLE2, IL36RN, SPAG5, KLC1, ITGB3BP, AKAP12, DUT, HNRNPUL1, CLDN3, CHMP2B, LMO4, ORAI2, PACSIN1, CHAF1A, ILF3, SUV39H2, PPP2R1B, BTG1, BTF3, ERP27, HEXD, BAD, PLCB3, TFDP2, SNRNP70, IRS2, PAK6, PSMC2, CAVIN1, EIF3F, VTA1, FER, SDF4, DLGAP4, MAGI2, MYF5, PTGES3, ELF4, ATF3, DDX5, PLK4, SON, EGLN2, DCX, SPART, VDR, HLA-DQA1, ERG, LRIF1, UBE2W, NOLC1, EDRF1, DAPP1, HBP1, MX1, MYO15B, RAPGEF4, AKAP8, MYF6, RALA, MLLT3, ARL3, CCHCR1, MAP2K7, MAX, MAP2K2, SOX5, HTRA2, CFL1, BLOC1S1, MRPS26, SYT17, ZNF638, CREB3, HSD17B14, GFI1B, FLNA, MAP3K2, PPARD, CLDN2, TAB1, RNF10, CTDSP1, KAT5, NUDT3, PAXIP1, GATA4, PRKCB, ENKD1, EXOC7, ACAT2, NAV2, ZNF675, LDB1, MED17, NHLH1, ZFP64, GRB2, IFI16, CEBPA, CD99, CHEK1, DDX24, MAP3K20, PIP4K2C, ANKRD2, ETV6, PSRC1, FANCD2, EID1, PSMA7, BNIP2, ERH, CD6, MARCKS, TBC1D4, RASA1, CHAF1B, CHN1, PRSS23, WWP2, MAP3K5, EIF3H, GAB2, APPBP2, SMARCC1, FOXM1, MCM3, ERCC5, SLC35F6, NMT1, MAGEH1, PHLDA1, KIF23, LIMS2, AXIN2, CTSG, ADPGK, PRAM1, PTK2, HOOK1, SRPK1, ACTG1, PLK3, PSMC4, PABPC1, TRDMT1, TXN, OGT, HGS, MAFF, PPP3CC, YAP1, BDP1, MAVS, LRRC7, ERBB4, FBN3, MELK, MAP4, ALB, NUDT21, SNRPD2, ATP1B1, OCRL, TOX4, ARRB1, TANC1, REX1BD, STXBP3, RAP1GAP, ZFYVE9, SP1, ING1, NDEL1, UBE2E3, PSMD4, CASP14, DNAJB11, HIPK3, HOOK2, SERPINB9, MED8, MAGI1, DTX1, SEPTIN8, TPM3, SPI1, POU2F1, PSMC1, ITFG1, GNB2, GEMIN7, FABP4, CDK11B, IER3, TRRAP, MAPK12, RCN2, HOXA10, KCNE1, ITGA2B, MAN2A2, COL4A2, STK4, MRGBP, EIF4E, ZBTB48, PSIP1, SMAD9, FANCC, MIP, MAFG, TERT, DOCK1, MOB4, CALCOCO1, DAB2IP, AGTR1, KALRN, AP3B1, UBE2L6, NRIP1, ZDHHC3, CTBP2, SVEP1, RPH3AL, PLD2, EEF1G, EIF4G2, TAF6, NFKBIA, CUL5, PSMA1, OGA, PTMA, E2F1, STAT2, MAP3K14, IGF1R, IRAK2, HSH2D, FOXA2, CASP8AP2, TRIO, MBD1, SH3GL3, CDC25A, TBL1X, NELL2, CAMK2A, SAP30, PPP1R7, RAD50, RGL1, IPO8, COPE, TRIM29, CHIC2, CDX2, ADAP1, SFPQ, CRELD2, ASCC2, STX4, PPP3R1, RBM14, ZBTB16, HSF1, AP3B2, NEDD8, PRKG2, EIF4A1, TGFA, YWHAE, HSP90AA1, AJUBA, MEST, CASP1, CRY1, IFT20, ACTR1B, PSMC5, SPTBN1, HAND1, NF1, SHB, CKAP4, EIF4A2, DYNC1I1, ACACA, SOCS7, SIAH1, TOP2B, TPH1, PJA1, IRS1, PICALM, CTBP1, ARHGAP29, DNMT3L, RPLP1, CTNNA1, SLA, NDN, NID1, WASF1, MKRN1, UBE2R2, ECSIT, SREK1, IPO5, PSAP, PKNOX1, E2F4, ECM1, BRCA1, GNG13, PFDN2, MAD2L1, YTHDC1, CTCF, CBX1, BLK, SSBP2, HEY2, APBB1IP, DIAPH2, PNRC2, TGM2, NIF3L1, IL17RD, PIDD1, MRAS, SKP2, COPS2, EIF3C, SULT1E1, RAP2A, ESR2, MZT2B, SIX1, RAMAC, PRTFDC1, PAPPA2, HOXB7, CHMP2A, GSC, SOD1, PPARA, CASP7, SPRED1, SGK1, NOC2L, S100A2, ESRRA, MECOM, GFER, RNF2, PAK3, KRT81, MAP3K8, CFLAR, KIF20B, CDK5RAP1, NRAS, RCC1, NR0B1, MEGF8, MCM6, BMP6, MAPKBP1, GADD45B, TP53RK, CCNG1, PFN1, PPRC1, GAP43, NELFB, TAOK1, SMARCD1, INPP5K, IRF7, RMI1, CIT, NOP56, ACTN2, RIPK1, CALM3, FASTK, CHUK, HBEGF, ZC3H12A, SMC3, PSMF1, GSPT1, AIMP2, KIAA0408, ESR1, TICAM1, S100A8, GOLGB1, POLA2, NR1D1, AFTPH, VAV3, MXD1, DMD, PPP1CC, MECR, SNRPB, PPP4C, ZFPM2, HMGA2, PPARGC1A, PTPN2, TAX1BP1, AMOTL2, MAPK10, RBPJ, NIT1, ATXN7, RASL12, DCP1A, HMGCL, CKS1B, TRIP6, RAB1A, SRSF1, TLE3, NRBP1, PTPN4, MTREX, MST1R, GNG4, KIF4A, GABRR2, IQCN, RAD9A, POLI, PDCD6, MED21, ZCCHC10, HDAC3, FGA, ARIH2, WDR5, EWSR1, AHNAK, CD22, ITK, ZNF423, TARBP2, CD2AP, TSG101, TJP2, VPS28, LNX1, SNIP1, RXRA, RANBP9, WDR18, EPN1, WWTR1, ID1, BRSK1, MDM4, RGS3, ERG28, RASGRP4, CUX1, NUMA1, ATXN1L, GABRB3, RALBP1, CDK2, BRMS1, CLEC3B, FUS, ABLIM1, TSPO, APBB1, ATXN1, STAU1, HDAC5, PLAAT3, LIMS1, CCNH, RFX2, SAAL1, CEP70, LAMA4, SNW1, RPS6KA5, RBX1, SPARC, CABIN1, ABCA1, ITPR1, LUC7L2, BMAL1, NUAK2, HMOX2, USP6NL, RECQL5, BIN1, ANXA3, MCF2L, S100A10, SFN, NUP153, GNB5, MAPT, NUDT18, SYNCRIP, GCH1, PRKCD, FEZ1, VIM, DAB2, DPP3, DAPK2, NRBF2, NTAQ1, KCNA2, AKAP7, KTN1, DAG1, PIH1D1, TP53, ZEB2, AQP4, GPRIN2, SLC25A6, ARR3, POLR2C, SOS1, GTF2F1, COX17, PLCG1, PQBP1, PRR14, LAMA5, BID, RHOJ, IKBKB, GTF2I, FAM107A, PTPMT1, EIF4E2, BAK1, MAGEB18, STAT5A, RORB, LMO3, STAT6, HNRNPU, RUNX1, ATP2A2, RELB, POLR2L, CBL, ITPKA, SOSTDC1, SNX9, PAK5, IGSF21, MRPL44, TMED2, CHEK2, PRDM1, WRN, NONO, HOXA1, ANKRD24, GPS1, GPM6A, TFPI, BUB1, PARD3, GRIA4, PRKDC, EEF2K, APEX1, AP2B1, EP400, TUBA4A, ZFPM1, CEACAM1, MAP3K11, ZNF276, TRPM7, PIAS4, GSTP1, PUF60, PKD1, PTPN1, NMT2, NUCLEOLIN, U2AF2, DVL3, GSK3B, PACSIN2, CSNK1G1, GADD45G, XRCC4, WDR77, PRKCE, KANSL1, CDK16, LCP2, JUP, CRADD, KCNA1, APLP2, CCNB2, HMG20B, BEND5, KPNA6, SOX9, MYO9B, DHX9, STAT5B, TUBGCP4, MAPK8IP3, BCL2L11, KCNK3, ELP2, MAPK8IP2, IRF1, CSAD, PGLS, BAIAP2, EFS, PHAX, GYPC, EFEMP1, BBS10, NR5A2, TNK2, VWF, H2AC16, BRD7, VAV1, STXBP1, TFPI2, OGFOD2, GSK3A, TUB, BANP, GRIA1, ENOX1, MED19, WDR62, STAT3, IRF5, RFX6, CASP9, FXYD1, ZNF451, RANGAP1, PRPF6, ULK2, IKZF1, DNTTIP2, ELOA, NUP62, CSNK1D, DNMT3B, BMX, MAP1B, C7orf25, CCDC120, FOXO1, KIDINS220, ANP32A, CEBPE, GRIK5, HSPH1, PAX5, COPS4, ST3GAL3, AP1G1, CD2BP2, SETDB1, UBQLN4, SDCBP, TENT5C, NFYA, RALYL, RIMS2, ZNF579, PRKCZ, PLCB1, LTBP3, DTNA, PIAS3, ZNF219, NPDC1, DAP, TNFSF11, PARD6A, MIPEP, SORBS3, SNCA, HNF4A, DSP, SMAD7, TBCD, SRSF9, ATP2B1, CCDC88C, DLX5, URB1, RBM39, MAFA, PIP4K2A, SCAF11, UCK2, CKMT2, HNRNPH1, FKBP2, EXOSC9, BRD3, CDK5, DCTN1, MYBPC1, FSCN1, JUNB, PPP2R5A, MATN2, CTDP1, TUBB4B, RPS27A, NCOA4, ACTL6A, SH3GLB1, CCNA2, CSPG4, NEDD4, GJB1, NACAD, CCNK, CDK9, MEN1, NR4A1, WIPF1, CRELD1, TRPV4, MYO5A, FXR1, PLEKHO1, LCK, CAPN3, TUBB3, MAPK4, KCNJ12, C11orf58, PAFAH1B3, PFDN1, TERF2IP, MYOT, PTBP1, TTF2, PKMYT1, JADE1, TRIM27, CDK5R2, ZNF250, THRB, SMARCB1, NLRP1, RPS28, TUBB2A, RUNX3, TAP1, GRIN2B, PLD1, PPP1R8, MAPKAPK5, VAV2, CARD11, BCL6, KCNQ1, MTOR, SMURF2, SNRNP35, RPA1, TOP3B, ASCL1, EEF1D, FKBP5, NOD1, HEY1, EED, CNTN1, NFKBIZ, PRKN, SCNN1B, RIT1, SUV39H1, SH3D19, EIF3K, GLRX3, IRF3, RBBP4, RPN1, MAP6, RELA, BMPR2, PTPN12, DOK3, ORC2, STK11, ZNF8, IFRD1, A1BG, PITX1, ENTPD6, TNS2, GLI3, PLCE1, NEDD9, CHAT, SMN1, FAF1, THRA, DCAF6, DYNLL2, C1QBP, SPAG9, AKAP1, PXN, MAPK11, UBE2D1, PIM1, GNMT, GAB3, TBK1, GABPA, NPHP1, KLC3, APBA3, TOE1, PSME1, UTRN, MSC, RAB3A, NEBL, CBFA2T2, VAMP2, CLDN7, MAPK8IP1, DNM1, CCT7, PTPRF, MPHOSPH6, NFE2, DDIT3, LRP2BP, KLF6, COPS7A, FOXH1, PPP2CA, NME1, SNRPG, AIMP1, SH3GL2, UPF1, TOB1, TNFRSF1A, INPPL1, H4C16, NFE2L1, RUNX2, TEP1, CDH5, CLSTN1, RAD52, DACT1, ACP5, HIF1A, DMPK, PLEKHF2, PRKCG, ABI3, SORBS2, TAF1, PCNA, EIF3G, MYLK, PIK3R2, HAAO, NUMBL, AKAP8L, PTK2B, NAT14, H3C3, FNBP1, XRCC6, PNMA1, NFKBIE, WDR73, RABGGTB, EPAS1, SRGN, CPNE7, PDE6G, MED25, TCERG1, BLNK, ACTN4, ARHGAP32, YY1, SPIB, TRIP10, MED15, MAP3K10, PLA2G4A, LGALS3, PBXIP1, TNNI2, LAMC1, SLC2A1, CCNE1, MMP1, HDAC4, TUBB2B, ZNF165, PHB1, ARF3, SMAD4, EXOSC4, MGMT, IMMT, AKT1, FOXG1, NR1H2, PLG, EZH2, NR5A1, TCOF1, LCP1, SOCS6, PDIA3, ZBTB43, RFX1, SKAP2, PRKCQ, METTL17, USP5, DNMT1, CPSF6, MCM3AP, MYOG, VSNL1, UBE2Z, TTN, XPNPEP1, AKT1S1, XPO7, TRPV6, PIN1, FZD4, ATP5F1B, RBFOX2, RAN, CCT5, FAM124B, MTA1, UBE2G1, GMFB, RPL13, RGL4, WASL, PNO1, PECAM1, AP2A1, BHLHE40, POLR2G, HCFC1, PPARG, GABARAPL2, KCNMA1, NSFL1C, NAT9, ZNF764, RAB17, ITSN1, PCDHA4, CENPA, ID2, LAT2, APLP1, ILF2, HIP1, MAPK7, MICAL1, LSM4, TACC1, PLCD1, CTLA4, AFAP1L2, TPR, DNAJB9, HIF1AN, GDA, SNAP23, ATXN2, LYPLA2, AKAP11, PA2G4, FRS3, AKAP14, BTG2, ARHGEF7, PAK1, PSMD7, UBE2B, MTMR9, DUSP1, MARK3, EIF4G1, APAF1, ALDH2, AKT2, SEC31A, HPS6, C8orf33, GRIA3, GRB10, TAF4
